Paper: PMC5352059
Gene lists read by software from the paper's tables and supplementary files (Rummagene). Names were converted to human gene symbols, whatever the organism studied; row order is not kept.

Column: oncotarget-08-133-s004.xlsx-Table_S5-Unnamed_5
Caption: patterns 2, 3, 11, and 12 of LUSC (Figure 3C, Supplementary Figure S5, and **Supplementary Table S5**)
Genes (156): A2M ACE ACP5 ADORA2A BST1 C1QA C1QB C1QC C2 C4BPA C4BPB C7 C8B CACNB4 CARD9 CCL16 CCL17 CCL24 CCL5 CCR1 CCR6 CD1B CD1C CD1E CD2 CD247 CD300C CD300E CD300LF CD300LG CD302 CD3D CD3E CD40LG CD55 CD74 CD83 CD86 CD96 CFD CFI CFP CIITA CLEC10A CLEC4E CLEC4M CLEC6A CLNK CMKLR1 COLEC12 CRTAM CTSG CTSS CXCL12 CXCL2 CXCL3 CXCL5 CYBB DBH DEFA1B DMBT1 DOCK2 ETS1 FCER1A FCER1G FCGR3A FCGRT FCN1 FCN3 FGF10 FLT3 GIMAP1 GIMAP5 GPR183 HLA-B HLA-C HLA-DMB HLA-DOA HLA-DPA1 HLA-DQA2 HLA-DRA HLA-E HLA-F ICAM1 ICOS IDO1 IFITM2 IKZF1 IL10 IL12B IL13 IL16 IL1R1 IL6ST INPP5D IRF8 ITGAL KCNJ8 KIR2DL1 KIR2DL3 KIR3DL1 LAIR1 LAT2 LCP1 LCP2 LILRA4 LILRA5 LILRA6 LILRB5 LY86 MASP1 MASP2 MS4A2 MYO1F NCF2 NFKBIA OASL OLR1 PGLYRP1 PIGR PLA2G1B PLEK PPARG PPBP PRAM1 PRKCQ PTGER4 PTPN22 PTPRC RARA SECTM1 SFTPD SLA2 SLC11A1 SMAD6 SNCA SNRK SPN STAT5A TAL1 TBX21 TGFBR3 TIPE2 TLR3 TLR4 TLR7 TLR8 TNFRSF13B TNFSF12 TNFSF14 TRAT1 TREM1 TREM2 UBASH3A UNC13D VSIG4
